Paper: PMC11452531
Source: Rummagene, which extracts columns of genes from supplementary tables. Genes are given as human symbols even where the study used another organism, and not in the table's order.

Column: 10142_2024_1453_MOESM1_ESM.xlsx-Final_Cleaned-Unnamed_5
Genes (44): AUTS2, CADPS2, CDH13, CDKAL1, CEP128, DIAPH2, DOCK4, ERBB4, EXOC4, FAT3, FOXP1, GMDS, GPC6, GPHN, IMMP2L, LARGE1, LRBA, LSAMP, MACROD2, MAGI2, MBD5, MSRA, NAALADL2, NALF1, NBEA, NCAM2, NEGR1, PARD3B, PHKB, PRH1, PRKG1, PTPRG, PTPRM, RABGAP1L, RIMS2, SGCD, SLC2A13, SOX6, SUCLG2, TMTC2, TPGS2, TRAPPC9, ULK4, WWOX

Column: 10142_2024_1453_MOESM3_ESM.xlsx-Sheet1-Ensembl_Gene_ID; 10142_2024_1453_MOESM3_ESM.xlsx-Sheet1-gene
Genes (47): AUTS2, CADPS2, CDH13, CDH4, CDKAL1, CEP128, DIAPH2, DOCK4, ERBB4, EXOC4, FAT3, FOXP1, GMDS, GPC6, GPHN, IMMP2L, KIAA1328, LARGE1, LRBA, LSAMP, MACROD2, MAGI2, MBD5, MSRA, NAALADL2, NALF1, NBEA, NCAM2, NEGR1, PARD3B, PHKB, PRKG1, PTPRD, PTPRG, PTPRM, RABGAP1L, RIMS2, SGCD, SLC2A13, SOX6, SUCLG2, TMEM117, TMTC2, TPGS2, TRAPPC9, ULK4, WWOX

Column: 10142_2024_1453_MOESM4_ESM.xlsx-Final_Cleaned-Unnamed_5
Genes (48): ADGRB3, ADGRL3, AGBL4, ASTN2, ATP9B, AUTS2, CDH12, CDH13, CNTN4, CTNND2, DCC, DIAPH2, DLG2, DPP10, DPYD, EPHA6, ERC2, FHIT, GRM8, HDAC9, IGF1, IMMP2L, KAZN, KIRREL3, LARGE1, LINGO2, LPP, LRRN1, MACROD2, MAGI2, MAPK8IP3, MARCHF1, MDGA2, NALF1, NEGR1, NLGN1, NRG3, NTM, PARD3B, PRKG1, SDK1, SMYD3, SOX5, TENM4, THSD7B, TRAPPC9, VMP1, WWOX

Column: 10142_2024_1453_MOESM5_ESM.xlsx-Final_Cleaned-Unnamed_5
Genes (78): ADAMTS16, ADAMTS2, ADARB2, ADGRD1, AGAP1, AJAP1, ASTN2, ATXN7, CCSER1, CDH4, CEP128, CHST8, COX10, CPQ, DCDC1, DLGAP2, DOCK1, DPYD, DUSP22, ENTREP2, EXOC4, FARS2, FHIT, FHOD3, FOXP1, GALNT13, GPATCH2, GRID1, GRIK3, HDAC4, HDAC9, IGF1, IGSF21, IMMP2L, KHDRBS3, LARGE1, LPP, LRFN2, LRMDA, MACROD2, MAD1L1, MAGI1, MGMT, NAALADL2, NBAS, NBEA, NCOR2, NEK11, NFATC1, PARD3B, PHACTR3, PLCB1, PRDM16, PRKG1, PTPRG, PTPRN2, PUDP, RABGAP1L, RBFOX3, SDCCAG8, SDK1, SDK2, SHANK2, SLCO3A1, SMYD3, SORCS2, SUCLG2, SUGCT, SYNDIG1, TAFA5, TBC1D22A, TMEM132E, TNNI3K, TRAPPC9, WSCD1, WWOX, XYLT1, ZNF423

Column: 10142_2024_1453_MOESM5_ESM.xlsx-Final_Cleaned-Unnamed_9
Genes (9): AKT3, APBA2, DIO2, DNAJC24, GBX2, SPATA17, STS, TPO, VCX2
